Gene lists read by software from the paper's tables and supplementary files (Rummagene). Names were converted to human gene symbols, whatever the organism studied; row order is not kept.

Genes (209): AKR1C3, ALKBH3, ALOX12, ALOX15B, ANXA5, APAF1, BAD, BARD1, BCL2L1, BGLAP, BID, BIRC5, BMI1, BMP4, BMP6, CASP7, CASP9, CAV1, CCN1, CCNA2, CCNB1, CD164, CD44, CD82, CDC25A, CDC25B, CDC25C, CDH2, CDH3, CDK1, CDK6, CDKN1A, CDKN1B, CDKN3, CFLAR, CHEK1, CHGA, CHKA, CLU, CRISP3, CTNND1, CYCS, CYP19A1, DNMT1, E2F1, EAF2, EDNRB, EGF, EGR1, EHBP1, EIF3H, EIF4EBP1, ELK1, ENO2, EPHA2, ERBB2, ERBB3, ESR1, ESR2, ETS2, ETV1, ETV4, EZH2, FAS, FASN, FGF2, FGF7, FGFR1, FGFR2, FGFR4, FLT4, FN1, FOS, FOXO3, GAPDH, GDF15, GNRH1, GNRHR, GRB2, GRP, GRPR, GSTM1, HDAC1, HDAC9, HGF, HIF1A, HPN, HRAS, HSD17B1, HSD17B2, HSD17B3, HSD3B1, HSD3B2, HSP90AA1, HSPB1, HYAL1, IGF1, IGF1R, IGF2, IGFBP2, IGFBP3, IL6R, ILK, INHA, ITGB4, JAK1, KLK10, KLK15, KLK4, KRT18, KRT8, LEF1, LOX, LYVE1, MAK, MAP2K1, MAPK1, MAPK14, MAPK3, MAPK8, MCAM, MCL1, MDM2, MET, MKI67, MMP1, MMP14, MMP2, MMP7, MMP9, MSH2, MTOR, NCOA2, NCOA4, NDRG1, NFKBIA, NTS, ODC1, OR51E2, PAGE4, PAK1, PARP1, PAWR, PDPK1, PIAS3, PIK3CG, PLAU, PLAUR, PLK1, PMAIP1, PRKCA, PRKCE, PRKDC, PROS1, PRUNE2, PSAT1, PTGS2, PTHLH, PTK2, PTK2B, PTPN11, PXN, RAF1, RASSF1, RB1, REPS2, RHOA, RNF14, RPTOR, SERPINB5, SERPINE1, SETD2, SHBG, SKP2, SLC43A1, SLC45A3, SMAD2, SMAD3, SMARCA4, SPDEF, SPINK1, SPRY2, SRC, ST14, STAT1, TERT, TGFA, TGFB1, TGFB1I1, TGFBR2, TGM4, TMEFF2, TNFRSF10B, TNFSF10, TNFSF11, TOP2A, TP63, TPD52, TRPS1, TRPV6, TSG101, TSPY1, UGT2B15, UGT2B17, VDR, VEGFA, VEGFC, WDFY3, XIAP
Column: 432_2024_5989_MOESM3_ESM.docx-0-Gene_1

Genes (208): ABCG2, ADAM9, AGK, AKR1C2, AKR1C4, AKT2, ALCAM, ANPEP, ANXA1, ANXA2, ANXA3, APC, AREG, BAK1, BBC3, BCL2L11, BECN1, BIRC2, BIRC3, BMP2, BMP7, BMX, CA9, CALR, CCL5, CCND2, CCNG1, CD36, CDC42, CDC6, CDH11, CDKN2A, CDKN2B, CEACAM1, CHUK, CIP2A, CREB1, CREBBP, CSNK2A1, CTAG2, CTNNA1, CTRL, CTSB, CTSD, CXCL1, CXCL12, CXCL14, CXCL8, CXCR2, CXCR4, CYP1A1, CYP1B1, CYP24A1, CYP27B1, CYP3A4, DIABLO, DKK1, DMTN, DNMT3A, DNMT3B, DUSP10, E2F3, EDNRA, EEF1A1, ELOC, ENG, EP300, EPCAM, ERBB4, ERCC1, ETS1, EZR, F2R, FADD, FASLG, FGF1, FGF8, FGFR3, FKBP5, FLT1, FOXA1, FOXO1, FST, GLI1, GLIPR1, GSK3B, H2AC18, HBEGF, HDAC2, HNF4A, HSD17B4, HSPA1A, HSPA4, HSPA5, IBSP, ID1, IFI27, IGFBP1, IGFBP7, IKBKB, IL10, IL6, INS, ITGA2, ITGB1, JAK2, KAT5, KDM4C, KDR, KLK11, KLK6, KRAS, KRT5, LGALS1, LGALS3, LIMK1, LPXN, MAP2K2, MAP2K4, MAP2K5, MAPK10, MAPK9, MIEN1, MIF, MME, MMP26, MRE11, NCOA1, NCOA3, NCOR1, NCOR2, NFE2L2, NGFR, NME1, NOG, NOTCH1, NPM1, NQO1, NR1H2, NR3C1, NRP1, NTRK1, PA2G4, PCNA, PDGFRB, PDS5B, PEBP1, PGR, PIAS1, PIK3R1, PMEPA1, PMS2, PPARG, PRKD1, PRKD3, PROM1, PTGS1, RAC1, RAD51, RAP1A, RARB, RARRES1, RARS1, RASA1, RECK, RELA, RELB, RPS6KB1, RUNX2, SAT1, SCAP, SERPINB6, SHC1, SMAD4, SNAI2, SOD2, SOS1, SOX2, SP1, SPINT1, SPOP, SPP1, SPRY1, SSTR1, STAT5A, STAT5B, STEAP3, STK4, TGFB2, TGIF1, THBS1, TIMP2, TIMP3, TNF, TNFRSF10A, TNFRSF10D, TNK2, TOP1, TP73, TUBB, TWIST1, VAV3, WNT1, WNT3A, WNT5A, XRCC1, YBX1, ZEB1
Column: 432_2024_5989_MOESM3_ESM.docx-0-Gene_2

Genes (197): ABCA1, ABCB1, ACP1, ADAM10, ADRB2, AKR1C1, AKT3, ALB, ALOX15, ALOX5, ANG, ANGPT2, APEX1, APOD, ARNT, ATF3, AXIN1, AZGP1, BDNF, BIN1, BMPR2, BNIP3, CASP2, CASP6, CAV2, CCL2, CCND3, CCNE1, CCR5, CD151, CD24, CD40, CD59, CD9, CDC20, CDH13, CDK5, CDK7, CEACAM3, CISH, COMT, CSF2, CTAG1B, CTNND2, CTSK, CUL3, CXCR1, CYP11A1, CYP1A2, CYP27A1, CYP2E1, CYP3A5, DDIT3, DHRS9, DPP4, DUSP1, EDN1, EIF2S1, EIF4E, ELAVL1, ENO1, EPHA3, EPHB4, ERCC2, ESRRB, ETV5, ETV7, FHIT, FHL2, FLNA, FLNB, GAS6, GHR, GHRH, GHRHR, GJA1, GLO1, GPX1, HMGB1, HNRNPA1, HNRNPK, HSPA8, ICAM1, ID4, IFNA1, IFNG, IGF2R, IGFBP5, IL1B, IL24, IL4, IL6ST, IL7, IRS1, IRS2, ITGB3, JUND, JUP, KAT2B, KDM1A, KLF4, KLF5, KLK5, KNG1, LCN2, LDHA, LEP, LPAR1, LYN, MAOA, MAP3K7, MAPK7, MCM2, MCM7, MGMT, MLH1, MMP11, MMP13, MMP3, MUC1, MX1, NAB2, NES, NOS3, NPY, NRG1, NTRK2, NTRK3, NTSR1, OSM, PALB2, PAX2, PBX1, PDIA3, PHB1, PI16, POU5F1, PPARA, PRKAA2, PRKCD, PRL, PRLR, PSAP, PTGER4, PTN, PTTG1, RAD50, RAD51C, RALA, RHOC, ROCK1, RPS6, RUNX3, SEC14L2, SFRP1, SFRP4, SHH, SIRT1, SLC2A1, SLPI, SOCS1, SOCS3, SOX9, SPARC, SPHK1, SQSTM1, SREBF1, SREBF2, SST, SSTR2, SSTR5, STK11, STMN1, STS, TAGLN, TCF7L2, TFAP2A, TFF3, TGFBR1, TIMP1, TLR4, TLR9, TNFRSF10C, TNFRSF11A, TNFRSF11B, TP53AIP1, TUBA1B, TYR, UBE2V1, VCL, VIM, VIP, VIPR1, WNT2, XRCC3, YY1, ZBTB16
Column: 432_2024_5989_MOESM3_ESM.docx-0-Gene_3

Paper: PMC11485149
